Source: Rummagene, which extracts columns of genes from supplementary tables. Genes are given as human symbols even where the study used another organism, and not in the table's order.

Genes (8): APOH AXIN2 CACNG1 PRKCA CACNG5 PITPNC1 HELZ CACNG4
Column: pgen.0020042.st002.xls-Sheet1-Supplementary_Table_2_HHRR_association_results_for_the_dense_set_of_211SNPs_in_Finnish_and_Canadian_MS_families
Caption: shown in Table 2, and the results for all 211 SNPs are given in **Table S2**  HHRR Association Results for the Dense Set of 211SNPs in Finnish and Canadian MS Families(58 KB XLS)  Click here for additional data file

Paper: PMC1420678
